Paper: PMC9010307
Source: Rummagene, which extracts columns of genes from supplementary tables. Genes are given as human symbols even where the study used another organism, and not in the table's order.

Column: mmc10.xlsx-Sheet1-Unnamed_1
Caption: Table S9. Treg cell eQTLs colocalizing with immune diseases that are targeted by drugs currently in clinical trials, related to Figure 5
Genes (9): BLK CD28 ERAP2 NDUFS1 PIM3 PTGIR TNFRSF1A TNFRSF9 TYK2

Column: mmc6.xlsx-Sheet3-Unnamed_8
Caption: Table S5. Candidate gene nomination in chromQTLs: Differential gene expression analysis and FANTOM5 CAGE date integration, related to STAR MethodsColumn legend:GWAS lead SNPs: colocalizing lead GWAS SNP (build GRCh37 nomenclature)GWAS lead SNP bp (GRCh38): colocalizing lead GWAS SNP build GRCh38 nomenclatureDEG: differentially expressed genes in stimulated TregsASE: differentially expressed genes in stimulated Tregs that display allele specific expression with regards to the GWAS variant (binomial test FDR < 0.05)Enhancer-TSS: Transcription start sites linked to colocalizing chromatin QTL using CAGE data from FANTOM5
Genes (19): ARSL EIF5A FCRL1 IKZF1 IRF1 LSP1 NFE2L3 NFKB1 PARK7 PKIA PPP5C PRDM1 PSMD3 RNASET2 SENP7 SNU13 STAT5A TRAF1 ZNF831

Column: mmc9.xlsx-Sheet1-Unnamed_4; mmc9.xlsx-Sheet1-Unnamed_5
Caption: Table S8. Small molecule and antibody tractability clues for the colocalizing gene targets and genes linked to chromQTLs, related to Figure 5Genes that had no evidence for both small molecules and antibodies were omitted
Genes (53): ABCB9 ACVR2A ADCY3 ANTXR2 ARHGAP15 ATIC BACH2 BLK BRD7 CARM1 CCL20 CD28 CDK2AP1 CERS2 CKB CTSH DGKE DGKQ ELMO1 ERAP2 EXOC2 HERC2 ICOSLG IFITM1 IKZF1 IL18R1 INPP5B KDELR2 MANBA MAP3K8 MYRF NDFIP1 NDUFS1 PIM3 POFUT1 PPP5C PTGIR RAB29 RGS19 SCNN1D SGF29 SH2B1 SKAP2 STAT5A STX4 THBS3 TLR1 TMEM258 TNFRSF14 TNFRSF1A TNFRSF9 TYK2 YEATS4
